Paper: PMC11659638
Source: Rummagene, which extracts columns of genes from supplementary tables. Genes are given as human symbols even where the study used another organism, and not in the table's order.

Column: CNS-30-e70183-s007.xlsx-Sheet1-Table_S5_Anti-epileptic_drug_targets_identified_by_Drugbank
Genes (126): ABAT ACADSB ADORA1 ADORA2A ADRA1A ADRA2A ADRB1 ALDH5A1 CA1 CA10 CA11 CA12 CA13 CA14 CA2 CA3 CA4 CA5A CA5B CA6 CA7 CA8 CA9 CACNA1A CACNA1B CACNA1C CACNA1D CACNA1E CACNA1F CACNA1G CACNA1H CACNA1I CACNA1S CACNA2D1 CACNA2D2 CACNB1 CACNB2 CACNB3 CACNB4 CD274 CDKN1A CHRNA1 CHRNA4 CHRNA7 DRD1 DRD2 DRD5 GABBR1 GABRA1 GABRA2 GABRA3 GABRA4 GABRA5 GABRA6 GABRB1 GABRB2 GABRB3 GABRD GABRE GABRG1 GABRG2 GABRG3 GABRP GABRQ GRIA1 GRIA2 GRIK1 GRIK2 GRIK3 GRIK4 GRIK5 GRIN1 GRIN2A GRIN2B GRIN2C GRIN2D GRIN3A GRIN3B GRM5 HDAC1 HDAC10 HDAC11 HDAC2 HDAC3 HDAC4 HDAC5 HDAC7 HDAC8 HDAC9 HGF HRH1 HTR2A HTR3A KCNH2 KCNQ2 KCNQ3 KCNQ4 KCNQ5 LDHA LDHB MAOA MAOB NR1I2 ODC1 OGDH OPRK1 P2RX4 PPARA PPARD PPARG SCN10A SCN11A SCN1A SCN1B SCN2A SCN2B SCN3A SCN3B SCN4A SCN4B SCN5A SCN7A SCN8A SCN9A SLC6A1 SV2A

Column: CNS-30-e70183-s007.xlsx-Sheet1-Unnamed_1
Genes (125): ABAT ACADSB ADORA1 ADORA2A ADRA1A ADRA2A ADRB1 ALDH5A1 CA1 CA10 CA11 CA12 CA13 CA14 CA2 CA3 CA4 CA5A CA5B CA6 CA7 CA8 CA9 CACNA1A CACNA1B CACNA1C CACNA1D CACNA1E CACNA1F CACNA1G CACNA1H CACNA1I CACNA1S CACNA2D1 CACNA2D2 CACNB1 CACNB2 CACNB3 CACNB4 CD274 CDKN1A CHRNA1 CHRNA4 DRD1 DRD2 DRD5 GABBR1 GABRA1 GABRA2 GABRA3 GABRA4 GABRA5 GABRA6 GABRB1 GABRB2 GABRB3 GABRD GABRE GABRG1 GABRG2 GABRG3 GABRP GABRQ GRIA1 GRIA2 GRIK1 GRIK2 GRIK3 GRIK4 GRIK5 GRIN1 GRIN2A GRIN2B GRIN2C GRIN2D GRIN3A GRIN3B GRM5 HDAC1 HDAC10 HDAC11 HDAC2 HDAC3 HDAC4 HDAC5 HDAC7 HDAC8 HDAC9 HGF HRH1 HTR2A HTR3A KCNH2 KCNQ2 KCNQ3 KCNQ4 KCNQ5 LDHA LDHB MAOA MAOB NR1I2 ODC1 OGDH OPRK1 P2RX4 PPARA PPARD PPARG SCN10A SCN11A SCN1A SCN1B SCN2A SCN2B SCN3A SCN3B SCN4A SCN4B SCN5A SCN7A SCN8A SCN9A SLC6A1 SV2A

Column: CNS-30-e70183-s009.xlsx-Sheet1-Unnamed_1
Genes (65): ABAT ACADSB ADORA1 ADORA2A ADRA2A ADRB1 ALDH5A1 CA1 CA11 CA13 CA14 CA2 CA4 CA6 CA8 CACNA1A CACNA1C CACNA1D CACNA1E CACNA1H CACNA1I CACNA2D2 CACNB2 CACNB3 CACNB4 CD274 CDKN1A GABBR1 GABRD GRIK1 GRIK3 GRIK4 GRIN2D GRIN3A GRIN3B HDAC1 HDAC10 HDAC11 HDAC3 HDAC4 HDAC7 HGF HRH1 HTR3A KCNH2 KCNQ4 KCNQ5 LDHA LDHB MAOB NR1I2 ODC1 OGDH P2RX4 PPARA PPARD PPARG SCN2B SCN3A SCN4A SCN4B SCN5A SCN8A SCN9A SV2A

Column: CNS-30-e70183-s010.xlsx-Sheet_1-Unnamed_1; CNS-30-e70183-s010.xlsx-Sheet_1-Unnamed_2
Genes (62): ABAT ACADSB ADORA1 ADORA2A ADRA2A ADRB1 ALDH5A1 CA1 CA11 CA13 CA14 CA2 CA4 CA6 CA8 CACNA1A CACNA1D CACNA1E CACNA1H CACNA1I CACNA2D2 CACNB2 CACNB3 CACNB4 CD274 CDKN1A GABBR1 GABRD GRIK1 GRIK3 GRIK4 GRIN2D GRIN3A GRIN3B HDAC1 HDAC10 HDAC11 HDAC3 HDAC4 HDAC7 HRH1 HTR3A KCNH2 KCNQ4 KCNQ5 LDHA LDHB MAOB NR1I2 ODC1 OGDH P2RX4 PPARA PPARD PPARG SCN2B SCN3A SCN4A SCN5A SCN8A SCN9A SV2A

Column: CNS-30-e70183-s006.xlsx-Sheet2-Table_S8_Colocalization_analyses_of_significant_target_genes; CNS-30-e70183-s006.xlsx-Sheet2-Unnamed_1
Genes (5): ALDH5A1 CA13 CA8 GABBR1 SCN4A

Column: CNS-30-e70183-s005.xlsx-Sheet1-Unnamed_1; CNS-30-e70183-s005.xlsx-Sheet1-Unnamed_2
Genes (59): ABAT ACADSB ADORA1 ADORA2A ADRA2A ADRB1 ALDH5A1 CA1 CA11 CA13 CA14 CA2 CA4 CA6 CA8 CACNA1A CACNA1D CACNA1E CACNA1H CACNA1I CACNA2D2 CACNB2 CACNB3 CACNB4 CD274 CDKN1A GABBR1 GABRD GRIK1 GRIK3 GRIK4 GRIN2D GRIN3A GRIN3B HDAC1 HDAC10 HDAC11 HDAC3 HDAC4 HDAC7 HTR3A KCNH2 KCNQ4 KCNQ5 LDHA LDHB MAOB ODC1 OGDH P2RX4 PPARA PPARD PPARG SCN2B SCN3A SCN5A SCN8A SCN9A SV2A
